Gene lists read by software from the paper's tables and supplementary files (Rummagene). Names were converted to human gene symbols, whatever the organism studied; row order is not kept.

Genes (8): BRAF, CCND1, EGFR, ERBB2, FGFR1, FGFR2, MYC, PDGFRA
Column: PATH-268-13-s001.docx-2-Sample_3

Genes (7): ALK, CCND1, ERBB2, FGFR1, FGFR2, MYC, PIK3CA
Column: PATH-268-13-s001.docx-2-Sample_8

Genes (15): APC, ATM, CDH1, CDKN2A, CTNNB1, EGFR, FBXW7, FLT3, HNF1A, JAK3, KIT, MAP2K1, MYCN, PTEN, TP53
Column: PATH-268-13-s002.xlsx-Table_S4-Unnamed_7

Paper: PMC12699240
